Gene lists read by software from the paper's tables and supplementary files (Rummagene). Names were converted to human gene symbols, whatever the organism studied; row order is not kept.

Genes (7): DGAT2, SLC16A7, SELENBP1, KLF4, LIPE, FBLN2, ABCA10
Column: 432_2018_Article_2770.nxml--Unnamed_0
Caption: Next, we screened the **2**  A seven-gene signature identified by multivariate Cox regression analysisLIPEFBLN2ABCA10DGAT2SLC16A7SELENBP1KLF4

Paper: PMC6326008
